Paper: PMC9344793
Gene lists read by software from the paper's tables and supplementary files (Rummagene). Names were converted to human gene symbols, whatever the organism studied; row order is not kept.

Column: 41392_2022_Article_1125.nxml--Target
Caption: ASCVD. More and more studies show that lower LDL-C levels are better for cardiovascular system.20**1**  The application of clinical cholesterol-lowering interventions on ASCVDHMGCRNPC1L1PCSK9ACLYBile acidsMTPANGPTL3PPARαPlasma lipoprotein
Genes (5): ANGPTL3, HMGCR, PCSK9, ACLY, NPC1L1
